Paper: PMC8491704
Source: Rummagene, which extracts columns of genes from supplementary tables. Genes are given as human symbols even where the study used another organism, and not in the table's order.

Column: IPHB_59_1979051.nxml--Gene_official
Caption: DR. The 27 key targets are shown in Figure 4 and are listed in **Table 6**  The core targets of TWMM in treating diabetic retinopathyCAV1SIRT1IL10APPCATRHOACDKN2ASOD2IGF1R
Genes (9): AKT1 CASP3 IL6 INS MAPK8 PTGS2 TNF TP53 VEGFA

Column: IPHB_59_1979051.nxml--Gene_official_1
Caption: DR. The 27 key targets are shown in Figure 4 and are listed in **Table 6**  The core targets of TWMM in treating diabetic retinopathyCAV1SIRT1IL10APPCATRHOACDKN2ASOD2IGF1R
Genes (9): CCND1 ESR1 ICAM1 IL1B MAPK14 MMP2 PPARG SERPINE1 TGFB1

Column: IPHB_59_1979051.nxml--Gene_official_2
Caption: DR. The 27 key targets are shown in Figure 4 and are listed in **Table 6**  The core targets of TWMM in treating diabetic retinopathyCAV1SIRT1IL10APPCATRHOACDKN2ASOD2IGF1R
Genes (9): APP CAT CAV1 CDKN2A IGF1R IL10 RHOA SIRT1 SOD2
